Paper: PMC5340231
Source: Rummagene, which extracts columns of genes from supplementary tables. Genes are given as human symbols even where the study used another organism, and not in the table's order.

Column: oncotarget-07-76816.nxml--Gene
Caption: obtained by chance alone. To do so, we randomly selected eight DEGs from Cohort **1**  Validation of the association between nine identified genes and survival in patient Cohort 3 (n = 233)HILPDAHK2SLCO4A1MTFP1PGK1ENO1VKORC1TPI1HIST1H1C
Genes (9): MTFP1, TPI1, VKORC1, ENO1, HK2, SLCO4A1, PGK1, H1-2, HILPDA
